Paper: PMC10349915
Source: Rummagene, which extracts columns of genes from supplementary tables. Genes are given as human symbols even where the study used another organism, and not in the table's order.

Column: vdad077_suppl_supplementary_table_s2.docx-0-Gene
Caption: to a custom hybrid gene capture panel manufactured by Twist Bioscience (San Francisco, CA; **Supplemental Table 2**)  Click here for additional data file
Genes (17): TP53, PDGFRB, ACVR1, FGFR1, PDGFRA, EGFR, PIK3CA, MET, IDH2, IDH1, MYB, ATRX, TERT, BRAF, CDKN2B, H3-3A, CDKN2A
